Paper: PMC4467150
Source: Rummagene, which extracts columns of genes from supplementary tables. Genes are given as human symbols even where the study used another organism, and not in the table's order.

Column: oncotarget-06-5299.nxml--Variable
Genes (10): ITPR2 NPM1 IDH1 WT1 LEF1 CEBPA BAALC MECOM ERG IDH2
